Gene lists read by software from the paper's tables and supplementary files (Rummagene). Names were converted to human gene symbols, whatever the organism studied; row order is not kept.

Genes (45): STAT5B TGFB1 CD8A CD8B CD79A CD163 CCR10 ITGAM VSIG4 IL12B NOS2 CD19 HLA-DRA CD2 CD86 GATA3 CSF1R MS4A4A CEACAM8 IL13 ITGAX IL12A CD3E SPI1 NRP1 STAT6 PTGS2 STAT5A CD1C HLA-DPB1 CD4 CCR8 HLA-DQB1 TNF STAT1 FOXP3 STAT4 IRF5 CD3D TBX21 IL17A HLA-DPA1 IFNG CCR7 STAT3
Column: 41598_2023_Article_37807.pdf-3-Gene_biomarkers

Genes (32): STAT5A MS4A4A HLA-DPA1 STAT1 IFNG AHR CCR8 CD1C CD3E IL13 IRF5 CCR7 CD79A IL12B STAT6 VSIG4 STAT5B IL12A NRP1 CD2 HLA-DRA TNF TGFB1 HLA-DQB1 CSF1R ITGAX CD8B IL17A STAT4 SPI1 PTGS2 ITGAM
Column: 41598_2023_Article_37807.nxml--Immune_cell
Caption: immune cell infiltration under different copy numbers of METTL5 existed in HCC specimens (Fig. 1**2**)  Correlation analysis between METTL5 and biomarkers of immune cells in HCC determined by GEPIA databaseB cellCD79ACD8+ T cellCD8BCD4+ T cellM1 macrophageIRF5PTGS2M2 macrophageVSIG4MS4A4ANeutrophilITGAMCCR7Dendritic cellHLA-DQB1HLA-DRAHLA-DPA1CD1CNRP1ITGAXT cell (general)CD3ECD2MonocyteCSF1RTh1STAT4STAT1IFNGTNFIL12AIL12BTh2STAT6STAT5AIL13Th17IL17ATregCCR8STAT5BTGFB1SPI1Th22AHR

Paper: PMC10318095
